Paper: PMC5094965
Gene lists read by software from the paper's tables and supplementary files (Rummagene). Names were converted to human gene symbols, whatever the organism studied; row order is not kept.

Column: oncotarget-07-35818.nxml--Gene
Caption: RNF43, LGR4, NCOR1, ZBTB16, MYC, FGFR1, KRAS and STK11 (Supplementary Figure 4 and Table **5**)  Treatment-related genomic regions and genesZNRF3RNF43LGR4NCOR1ZBTB16MYCFGFR1KRASSTK11
Genes (9): FGFR1 KRAS LGR4 MYC NCOR1 RNF43 STK11 ZBTB16 ZNRF3
